Paper: PMC7652809
Gene lists read by software from the paper's tables and supplementary files (Rummagene). Names were converted to human gene symbols, whatever the organism studied; row order is not kept.

Column: 10994_2020_Article_5882.nxml--Gene
Caption: The SCD algorithm discovered 1**4**  Members of the described communityPIK3R1SRCCRKSOSHCKPIK3CBSHC1GAB1HRASCSF1R
Genes (10): XYLT2 HCK CSF1R GAB1 SHC1 SRC PIK3R1 PIK3CB CRK HRAS
